Gene lists read by software from the paper's tables and supplementary files (Rummagene). Names were converted to human gene symbols, whatever the organism studied; row order is not kept.

Genes (18): ATR, ATRX, DMC1, MEI4, MLH1, MLH3, MRE11, MSH4, MSH5, RAD17, RAD50, RAD51, RAD52, RAD54B, REC114, SKIC8, SPO11, SWI5
Column: ima-6-1-215.pdf-3-gene_name

Paper: PMC4500085
